Source: Rummagene, which extracts columns of genes from supplementary tables. Genes are given as human symbols even where the study used another organism, and not in the table's order.

Genes (6): CD36 GP2 GP5 GP6 GTPBP1 MIXL1
Column: polymers-15-00615.nxml--Quantity_of_Ingredients
Caption: the results of the compressive strength test. The mixing proportion can be seen in **Table 2**  Mix proportion [60]MIXCCGP1GP2GP3GP4GP5GP6GP7GP8

Paper: PMC9920236
